Gene lists read by software from the paper's tables and supplementary files (Rummagene). Names were converted to human gene symbols, whatever the organism studied; row order is not kept.

Genes (171): SVBP, LAMA2, ACO2, COL7A1, RIT1, CHRNE, EXOSC9, CYP21A2, PAH, FBN1, CD36, C4B, FBXO22, HSD11B2, SLC5A7, DGAT1, NSD1, CEL, KLHL7, ABCA4, NCF1, TSC2, SCN4A, NPHS1, TRAPPC12, NKX2-1, LMNA, SPTAN1, DOCK6, FRRS1L, SLC5A1, SPINK5, GABRB3, SPAST, WAS, TBL1XR1, FGFR3, AVIL, UGT1A1, G6PD, HBB, LAMB3, NF1, SHOC2, SNX10, RYR1, ATP1A3, CCNO, GALT, CD3D, CFTR, NPHP1, CDKL5, NEB, TCN2, ABCG8, SLC3A1, CPLANE1, PRRT2, ATP8B1, PNPO, ABCG2, CYP1B1, FOXG1, DNASE1L3, IMPDH1, CHD7, MVK, JAG1, FGF12, ATM, FOXP1, UNC13D, SMC1A, PTPN11, HIVEP2, KCNQ2, NCKAP1L, NPR2, STXBP1, SCN8A, NRL, USP7, BBS10, FANCC, RPGRIP1, TMC1, MCIDAS, EMC10, NANS, MPV17, CPS1, CARMIL2, SCNN1A, CDH3, CRB1, FAH, PDHA1, SLC26A3, TNFAIP3, OFD1, FKRP, DUOX2, WDR45, SFTPB, PCDH19, FLNC, SLC26A4, RNF13, DOCK8, SAMD9, IFIH1, LORICRIN, MMACHC, EXT1, POMT1, EDA, RUNX2, MEFV, SBF1, OPA1, GLMN, DMD, CD40LG, METTL23, BTD, PRSS1, PLCE1, EYA1, TRPM1, SIGMAR1, MYO5B, POLD1, FKBP10, SPTB, PTRH2, GABRB2, TMEM67, ARSA, SMN1, TANGO2, MMUT, ALOX12B, VWF, SPINT2, IQCB1, GJB2, ARID1B, SYN1, PACS2, LOXL3, PJVK, GAA, PKHD1, GATA3, SGCB, ALDH7A1, GHR, CASK, RDH12, ANO5, POLG, CTRC, PDZD7, AIRE, IGHMBP2, AGXT, NLRP12, DEPDC5, RS1, COL4A3
Column: 13073_2023_1157_MOESM1_ESM.docx-4-locus_gene
Caption: American College of Medical Genetics and Genomics/Clinical genome Resource (ACMG-ClinGen) variant interpretation guidelines, respectively [**1**]  Additional file 1: Methods S1. DOCK8 GENOMIC AND RNA ANALYSIS. Table S1. Patient’s Country-of-origin breakdown. Table S2. Outcomes and Breakdown of Comprehensive Genomic Sequencing-based Testing. Table S3. Clinical Indications for Comprehensive Genomic Testing. Table S4. 325 Positive Cases. Table S5. Disease Frequency. Table S6. Clinically significant sequence variants in patients with positive findings (N = 211). Table S7. Clinically significant microarrays variants in patients with positive findings (N = 56). Table S8. Cases with extended regions of loss of heterozygosity by microarrays. Table S9: Candidate genes. Table S10. Sequencing Variants of Uncertain Clinical Significance (VUS). Table S11. CMA Variants of Uncertain Clinical Significance (VUS)

Genes (8): SATL1, FBXO22, CYP4X1, AOX1, DTHD1, MAN2B2, MYBPC2, SOAT2
Column: 13073_2023_1157_MOESM1_ESM.docx-8-Candidate_gene

Paper: PMC9881316
